Paper: PMC5287109 (part 1 of 5)
Gene lists read by software from the paper's tables and supplementary files (Rummagene). Names were converted to human gene symbols, whatever the organism studied; row order is not kept.

Column: supp_gad.290940.116_Supplemental_Table_2.xlsx-gene_groups-Unnamed_1
Caption: Supplemental Material
Genes (49): ABL2, ADAM9, ARSG, BMAL1, CASP1, CAV1, CEMIP, CHGB, CLIP2, CMTM3, CTNNAL1, DMTN, DYNLT3, EMP1, FOS, FYN, GRB14, HMGA2, HRK, IFRD1, IGF2BP2, IL7R, ITGA6, KCTD15, KHDRBS3, LHFPL2, LYPD1, MAP2K3, METRNL, PCSK1, PDE4B, PDLIM4, PHLDA1, PLPP4, POC1B, PRELID3A, RALGPS2, S100A1, SCG2, SESN2, SETBP1, SFPQ, SYT7, TBC1D24, TSHZ3, TTYH1, TUSC3, ZNF608, ZNF91

Column: supp_gad.290940.116_Supplemental_Table_2.xlsx-gene_groups-Unnamed_4
Caption: Supplemental Material
Genes (115): ADGRA3, AFAP1L2, AGPAT5, ALAS1, AMD1, ANKRA2, ANXA11, ARID4A, ARL3, ATP6V1E2, BIK, CASZ1, CCDC25, CCSER2, CD47, CDC14B, CDKN2C, CDR2L, CDS1, CLEC2B, COG6, CST7, CYFIP2, CYLD, DACH1, DHRS2, DPY30, DUSP28, EDARADD, EIF5A2, ELMOD1, F11R, FCMR, FCSK, FLNB, FLOT2, GKAP1, GMEB1, GNLY, GULP1, HEXIM2, ICA1, IGSF5, INSIG1, IQCB1, KCNK12, KCNQ2, KIF1A, KLHL24, KLHL7, KLLN, LACTB2, LCP1, LDAF1, LRRC26, MACROH2A1, MANBA, MIGA2, MPST, MPZL1, MYOM2, NDUFB4, NMNAT1, NPFFR2, NR3C2, PCMTD2, PGM2L1, PIM2, PKN1, PLA2G10, PLPP2, PLPP3, PPIA, PPID, PPP2R2C, PRSS53, PTPRF, RAB18, RAB33B, RAB6B, RASGRP1, RBKS, RCAN2, REEP1, REPS2, RFK, RILPL2, RRM2B, SATL1, SCAMP5, SCAND1, SGTA, SGTB, SH3GL2, SHISAL1, SKP1, SLAMF7, SNRPN, SRSF6, STRBP, SUPT20H, TAF3, TAF8, TBL1XR1, TMEM170B, TOMM34, TOPORS, TPD52L1, UBE2W, UBN2, VCF2, WDR35, YPEL3, ZBTB20, ZNF573

Column: supp_gad.290940.116_Supplemental_Table_2.xlsx-gene_groups-Unnamed_7
Caption: Supplemental Material
Genes (85): AAK1, ADM2, AKNA, AKT3, ALDH1L2, ALKBH8, ANKRD11, ASNS, ATF4, ATP1B1, ATXN2L, BEST1, BIN3, BIRC2, CARS1, CBS, CCN1, CEBPG, CHAC1, CHKA, CLIC4, CPEB1, CREB5, CRK, CTH, DDIT4, DDR2, DUSP4, DYRK1A, FAM107B, GDF15, GRPEL2, H1-0, HERPUD1, IFRD1, IRS2, JMJD1C, KATNAL2, KCTD5, KIDINS220, KLF4, KLF9, LIMCH1, MSC, MTHFD2, NFE2L2, NUPR1, ODC1, OSBPL6, OSGIN1, PCK2, PHC2, PMAIP1, PSPH, PTPDC1, PTPN12, RGMB, RHBDD1, RNF41, SDC4, SIAH2, SIPA1L3, SLC1A4, SLC1A5, SLC25A24, SLC25A36, SLC31A1, SLC7A11, SNTB1, SNX24, STK26, TARS1, TBC1D20, TGFBI, TIMM44, TNFRSF19, TRIB3, TSC22D3, TXNRD1, UPP1, WWTR1, XPOT, YARS1, ZBED3, ZCCHC8

Column: supp_gad.290940.116_Supplemental_Table_2.xlsx-gene_groups-Unnamed_10
Caption: Supplemental Material
Genes (577): ABCA1, ABHD12, ABHD4, ABLIM1, ABTB2, ACER3, ADAP2, ADGRE2, AFAP1, AFTPH, AGO2, AKAP8L, AKIRIN2, ALCAM, ALS2, AMD1, ANKHD1, ANKRA2, ANKRD10, ANKRD12, ANXA2, ARF1, ARF4, ARHGAP12, ARHGAP23, ARID3B, ARL8B, ARMCX3, ARMCX6, ASB3, ASB6, ASS1, ATF3, ATG12, ATG16L1, ATP1B1, ATP6V0D1, ATXN1, AVPI1, AVPR2, BAG3, BAZ2B, BBC3, BCCIP, BCL2L10, BCL6, BEND7, BEX1, BID, BMF, BNIP1, BPGM, BRWD1, CAB39L, CACNA1H, CADM1, CALN1, CAMK2N1, CAPN5, CARD10, CAVIN1, CBX6, CBX7, CCDC28A, CCND1, CCNT1, CCPG1, CDC14A, CDK13, CDK2AP2, CDK7, CDKN2AIP, CDR2, CELF6, CELSR3, CERS5, CGN, CHMP4B, CHST3, CLCN6, CLIP4, CLK1, CLRN1, CMKLR2, CNIH1, COG3, COL7A1, COPB2, COQ10B, COX19, CPD, CPEB4, CRABP2, CRTAC1, CRY1, CRY2, CRYBB2, CSRNP2, CSRP1, CTDSP2, CTNNA1, CTNNBL1, CTRB2, CUX1, CXCL8, CYP2E1, DAD1, DAGLB, DBT, DCP1A, DCUN1D3, DDAH1, DDIT3, DDX39A, DEDD2, DGKD, DLC1, DLG5, DNAJB6, DNAJB9, DNAJC25, DNAJC27, DNAL4, DNHD1, DOCK3, DOHH, DSTN, DTX3L, DUSP1, DYRK3, DYRK4, E2F6, ECE2, EDC3, EEF1A2, EID2, EIF1, EIF1B, EIF4A2, ELF4, ELOVL4, ENTPD3, EPAS1, EPB41L1, EPB41L4A, ERRFI1, ESS2, ETS2, EZR, FAM167A, FAM168B, FBXL18, FBXO21, FBXO8, FGF9, FGFR3, FLVCR2, FNBP4, FNIP1, FOSB, FOSL2, FOXO3, FRRS1, FSCN1, FUBP1, FYTTD1, G3BP2, GABARAPL1, GABBR2, GADD45A, GADD45B, GBE1, GEM, GFPT1, GLS, GNAT2, GNL3, GOLGB1, GPC6, GRB10, GRB2, GSTO2, GTF2B, GTF2IRD1, GYG1, H2AC25, H2BC12, HAS3, HBEGF, HBP1, HES4, HIF1A, HINFP, HIVEP1, HMGCL, HNRNPH1, HOXA5, HOXC13, HOXC9, HSPA4, HSPA5, HSPH1, HYCC2, HYDIN, IARS1, IDI1, IFT22, IFT52, IGFBP3, IL21R, IL24, INPP1, IP6K1, IRF1, IRF2BP2, IRX4, ISCU, ITGB2, JADE1, JAGN1, JMJD1C, JPH2, JUN, JUND, KCNG1, KCNJ2, KCNK3, KCNMA1, KCTD10, KCTD13, KDM5B, KDM7A, KHDC4, KIF21A, KLF10, KLF11, KLF6, KLHDC10, KLHL21, KLHL28, KLHL3, KMT2E, KPNA4, LAMA5, LARP1B, LBH, LCLAT1, LEMD2, LGALS8, LMAN1, LMTK1, LRBA, LRRC1, LSP1, LTBP2, LUC7L, LZTFL1, MAGOH, MAP1B, MAP1LC3B, MAP2K3, MAP3K14, MAP3K20, MAP3K3, MAP4, MAPKAP1, MATCAP2, MATR3, MAU2, MBD6, MBNL2, MCFD2, MCOLN3, MED10, MED27, MED29, MEF2A, MEF2D, MEX3A, MEX3C, MFAP3, MFSD6, MIEF1, MKLN1, MMP25, MOB3A, MOSPD1, MRPS22, MSL2, MSX2, MTF1, MTMR9, MYOF, N4BP2L2, NAA16, NAA60, NAMPT, NDRG1, NFAT5, NGDN, NIPBL, NME7, NMNAT2, NNMT, NOCT, NPAS3, NPC1L1, NPSR1, NPTX1, NPTX2, NPY5R, NR0B1, NR1D2, NRIP3, NUAK1, NUB1, NUFIP2, NUP42, NUS1, OSBPL2, OSGIN2, OTUD1, PALD1, PARD6B, PARP14, PARP6, PCGF2, PDGFA, PDXK, PELI1, PER2, PGS1, PHF2, PHF21A, PHF21B, PHGDH, PIM3, PINX1, PIP4K2C, PIP4P1, PITPNB, PKNOX1, PLA2G4C, PLAUR, PLD3, PLD6, PLEKHH2, PLRG1, PNPLA8, POFUT2, POLR1B, POU2F1, PPME1, PPP1R13B, PPP1R15A, PPP1R9A, PPP2R2A, PPP3R1, PPTC7, PRICKLE2, PRKACB, PRKCB, PRNP, PRPF3, PRPF6, PRRC1, PRRC2B, PSMA7, PTBP2, PTPN2, PUM1, RAB11FIP5, RAB21, RAB22A, RAB5A, RAPH1, RASSF1, RASSF2, RASSF5, RBBP5, RELB, REPS2, RHOB, RIOK3, RLF, RNF114, RNF220, RNF7, RNGTT, RP9, RPF2, RPRD1A, RPRD2, RPS19BP1, RRAGB, RRAGC, RRAS, RRAS2, RSBN1, RSF1, RTN3, RYBP, S100A2, SACK1F, SAFB, SALL1, SBK1, SC5D, SCAMP4, SDC2, SDHAF2, SEC13, SEC22B, SEC23IP, SEC24A, SEC24D, SEH1L, SERF2, SERPINB1, SERTAD1, SERTAD2, SETX, SF3A1, SHBG, SIGIRR, SIRT1, SIRT4, SLC19A2, SLC22A23, SLC22A5, SLC25A38, SLC25A4, SLC25A42, SLC3A2, SLC44A3, SLC5A10, SLC71A1, SLC7A9, SLC8A2, SLC9A8, SLCO3A1, SLFN5, SLIT2, SMOX, SNAPC1, SNIP1, SNRPN, SNX16, SNX6, SORCS1, SP110, SPATA7, SPEN, SPHK1, SPOCK1, SPRN, SPRY4, SRP54, SRSF8, STIM1, STK26, STRN, SUGP1, SUPT5H, SYF2, SYT15, SYT7, TAF13, TANK, TAPT1, TBC1D20, TCEAL1, TCF3, TDG, TENT4B, TERF2, TGIF1, THAP10, THUMPD2, TICAM2, TLCD4, TMEM154, TMEM167B, TMEM217, TMEM222, TMEM39A, TMEM79, TMEM97, TNC, TNFRSF10B, TNFSF13B, TNRC6B, TOGARAM1, TOX2, TP53INP2, TPD52L2, TRIM23, TRIM25, TRIM39, TRIM4, TRIM8, TRIT1, TRMU, TRPM8, TSC22D1, TSC22D2, TSPYL2, TTC13, TTC32, TTLL3, TUBB2B, TUG1, TXNDC11, TXNIP, UBA52, UBC, UBE2D2, UBE2D3, UBE2H, UBE2L3, UBE2W, UBLCP1, UBN1, UBR4, UGT1A3, UPP1, UQCC1, USP36, VEGFA, VEZF1, VPS13B, VPS37D, WARS1, WDR20, WDR25, WDR37, WDR45B, WHAMM, WHR1, WIPI2, WTAP, WWC3, YIPF1, YIPF5, YIPF6, YPEL5, ZBTB11, ZBTB21, ZBTB34, ZBTB7A, ZDHHC11, ZDHHC18, ZFAND2A, ZHX2, ZIC2, ZMAT5, ZMIZ2, ZNF12, ZNF14, ZNF175, ZNF211, ZNF264, ZNF331, ZNF490, ZNF557, ZNF565, ZNF585A, ZNF622, ZNF644, ZNF653, ZNF669, ZNF75D, ZNF77, ZNF777, ZNF800, ZSCAN9, ZXDC

Column: supp_gad.290940.116_Supplemental_Table_2.xlsx-gene_groups-Unnamed_13
Caption: Supplemental Material
Genes (231): ABCB9, ABCC3, AFF3, AFTPH, AGA, AGO3, AHI1, AHNAK, AHR, ANXA2, ARHGAP12, ARHGEF2, ARID5B, ARMCX3, ARRDC2, ARRDC4, ATF5, ATG4B, ATP2C1, ATP6V0A2, AXIN1, AXL, BASP1, BCL3, BCL7C, BDNF, BICD1, BIRC2, BIRC6, BMI1, BRSK1, CBLB, CBX4, CDH2, CDK13, CEBPA, CHD9, CHRM3, CLIC4, CLK1, CMTR2, COG3, COL5A3, CPEB1, CPEB2, CREBBP, CSGALNACT1, CTNNAL1, CUTA, CYP26B1, CYP4F11, DCBLD2, DDR1, DDX3X, DMWD, DNAJB1, DPH3, DPYD, DUSP10, DYRK1A, DYRK3, E2F5, EAF1, EHD1, ELK1, EP300, EXOSC6, EXT1, EYA2, FAM171A1, FAM91A1, FAT1, FLRT2, FNDC3A, FYN, GAR1, GATAD1, GCGR, GEM, GNA12, GNG5, GPRC5A, GREM2, GTF2H1, H3C4, HERC4, HIF1A, HMGA1, HMGA2, HNRNPH3, HSPD1, IARS1, IER2, IER5L, IL4R, IL7R, IRF2BP2, IRS1, IRX1, ITGB1, JPH1, JPH3, JUNB, KCNF1, KCNH8, KLF12, KMT5B, KPNA1, KYNU, LARP1B, LATS2, LEMD1, LHFPL6, LONRF2, LRIG2, LYPD1, MAD1L1, MAFF, MAMLD1, MAP2K4, MATR3, MBNL2, METRNL, MIDN, NAMPT, NBEA, NCOA3, NCOA7, NECTIN3, NHS, NME7, NR3C1, NR4A2, NRP1, NT5C2, OSBPL10, OSBPL3, PAEP, PARP6, PARP8, PCNX1, PDE4D, PHLDA1, PILRA, PLPP7, PMEPA1, PNISR, POLR3D, PPP1R12A, PPP1R18, PPP3CA, PRELID3A, PRKAR1A, PSMC4, PTBP2, PTHLH, PTPN12, PTPRE, PTPRK, RAB3GAP2, RARA, RASA1, RBM18, RBM47, RBPJ, RCAN1, RFX1, RPS6KA3, RSPH3, RTL9, RUNX1, RUNX2, RUNX3, S100A10, S100A11, SCG5, SDC1, SERPINH1, SH2D5, SIK3, SLC25A25, SLC25A4, SLC38A2, SLC3A2, SMAP1, SMOX, SOCS2, SORBS3, SPATS2L, SPOCD1, SPRY2, SPTLC3, ST3GAL1, STAMBPL1, STK40, SYF2, SYNJ1, TANK, TBC1D23, TBCC, TCERG1L, TEF, TENT5A, TES, TGIF1, TMED5, TMEM169, TMEM185A, TNC, TNRC6A, TOB1, TOP1, TOX2, TRIM38, TRIM56, TRIM9, TSC22D1, TTYH1, TUBA4A, UBE2H, UTY, WAC, YAP1, ZBTB38, ZBTB8A, ZFAND3, ZFP36L1, ZNF143, ZNF365, ZRANB2, ZYX

Column: supp_gad.290940.116_Supplemental_Table_2.xlsx-gene_groups-Unnamed_16
Caption: Supplemental Material
Genes (68): ACTB, ADGRG1, ARAP3, ARHGEF11, ASTN2, BCAN, BCAR3, BCL2, BTD, DPP7, DUSP10, DUSP6, EVA1A, FAM124A, FGF12, FRMD4A, GALNT2, GFOD1, GPATCH2, ID1, ID2, KIF26B, KLHL28, LAMB1, LARGE1, LEF1, LRRFIP1, MAFF, MAPK4, MBTD1, MOB1B, MTHFD1L, MYO3B, NABP1, NFIA, NFX1, NUP98, OSGEPL1, PDLIM3, PDZRN3, PHLDB2, PLAT, PLD1, PLTP, PTGR2, QTRT1, RNASEH2B, ROBO2, RPL13, SAP30, SERPINF1, SH3TC1, SHMT2, SNAP25, SNCA, SNX12, SPP1, SRSF1, ST7, TMEM164, TMEM17, TMEM67, TRMT61A, TUBB2A, UBTF, UPF3A, UST, ZEB2

Column: supp_gad.290940.116_Supplemental_Table_2.xlsx-gene_groups-Unnamed_20
Caption: Supplemental Material
Genes (969): ABCB6, ABCC2, ABCC4, ABHD11, ABI2, ACAA1, ACACB, ACAD10, ACAD9, ACAT2, ACCS, ACLY, ACO2, ACOX3, ACP5, ACSF2, ACY1, ADAM23, ADCK5, ADD3, ADI1, ADSL, AGAP3, AGBL5, AGTPBP1, AGTRAP, AHCY, AKAP12, AKAP7, ALDH16A1, ALDH1A3, ALDH1B1, ALG3, ALG9, AMDHD2, ANGPTL2, ANKRD16, ANKRD26, ANKRD33, ANKRD39, ANKRD6, ANKRD9, ANKS1A, ANKS1B, ANTKMT, ANTXR1, ANXA4, AP3M2, APEH, APH1B, APOBEC3F, APOLD1, APOO, APRT, ARHGEF16, ARMC6, ARMC9, ARNT2, ARPC1B, ARRB1, ASAH1, ASAP3, ASB4, ASB9, ASF1B, ASH2L, ASPH, ATAD2, ATAD3A, ATL3, ATM, ATOH8, ATOX1, ATP10A, ATP2B4, ATP5F1D, ATP6V0A4, ATP7B, ATRIP, B4GALNT1, BACE2, BAIAP2L1, BAMBI, BAX, BCAN, BCAP29, BCAS3, BCKDHA, BCKDHB, BCKDK, BCL11A, BCL2A1, BDH1, BEX1, BIRC5, BIRC7, BNC2, BPHL, BRCA1, BRD3OS, BRD9, BTN3A2, BUB3, BZW2, C1QTNF6, CA14, CABIN1, CABLES1, CACHD1, CALD1, CALM3, CAMK2G, CAPG, CAPN3, CARMIL1, CBR3, CBR4, CBX3, CC2D1B, CCDC77, CCNB1, CCND3, CCNE1, CCNF, CCNG1, CCNO, CCNQ, CD320, CD83, CDC16, CDC25B, CDC7, CDCA2, CDCA4, CDCA5, CDCA7L, CDK18, CDK2, CDK5R1, CDK5RAP3, CEACAM1, CEMIP2, CENPF, CENPH, CENPM, CENPN, CENPP, CENPT, CEP295, CERCAM, CFAP74, CHAF1A, CHAF1B, CHCHD10, CHCHD5, CHCHD6, CHD1L, CHKB, CHMP6, CHST12, CHSY3, CHTF18, CKAP2L, CKS2, CLCC1, CLN6, CLYBL, CNPY4, COBL, COMMD10, COMMD4, COMMD9, COMTD1, COQ2, CPNE1, CPT1C, CPVL, CRACD, CRTAP, CRYL1, CRYZ, CSE1L, CSK, CSPG4, CTCFL, CTLA4, CTNNBIP1, CTNS, CTPS1, CTSA, CTSC, CTSD, CTSK, CTSV, CTTN, CXXC5, CYB561A3, CYB5A, CYFIP1, CYP20A1, D2HGDH, DAAM2, DAB2, DARS2, DBNL, DCK, DCLK1, DCT, DCTPP1, DDX46, DEAF1, DEF8, DENND2B, DEPDC1, DEPDC1B, DERA, DFFA, DGCR6L, DGKQ, DHFR, DHRS13, DHTKD1, DIAPH2, DIPK1A, DIPK1B, DLL3, DNAH14, DNASE2B, DNMT1, DOCK10, DOCK7, DPP7, DPYSL3, DRC4, DSTYK, DTWD2, DUS3L, DUSP22, DYNC1I1, DYNC2I2, E2F7, ECM1, EDNRB, EEF2K, EEIG2, EFNA4, EIF2B3, EIF3K, ELOA, ELOVL1, ELOVL2, EMILIN2, ENAH, ENDOD1, ENG, ENPP2, EPB41L2, EPB41L3, EPHA3, EPHA4, EPS15, EPS15L1, ERCC6L, ERGIC1, ERMP1, ESCO2, ETV3, EXOSC4, EXTL3, EZH2, FAABTP, FAH, FAHD2A, FAM161A, FAM162A, FAM167B, FAM174B, FANCD2, FANCE, FANCI, FAR2, FARP1, FASN, FBLN1, FBXL2, FBXL7, FBXO2, FCGR2A, FCRLA, FCRLB, FECH, FEN1, FGD1, FKBP1A, FMN2, FMNL2, FNBP1L, FNTB, FOXRED1, FOXRED2, FRMD6, FSTL1, FUS, FUT8, FXYD6, FZD7, G6PC3, GAB2, GALE, GALNT11, GALT, GAMT, GAPDHS, GAS1, GATB, GATD1, GBA1, GBP2, GCAT, GCDH, GCNT2, GDPD5, GEMIN4, GGCT, GINS2, GINS4, GJB1, GK, GK5, GLDC, GLIPR2, GLMN, GM2A, GMNN, GMPPB, GMPR, GNB4, GNPTAB, GNPTG, GOLGA7B, GOLM1, GOSR2, GPM6B, GPSM2, GRAMD1A, GRAMD4, GREB1, GSDME, GSS, GSTA4, GSTM4, GTF2F2, GYG2, GYPC, HACD1, HACL2, HADH, HAGHL, HAS2, HAUS8, HCFC1R1, HECTD3, HEMK1, HERC2, HES6, HEXD, HIBCH, HINT3, HK2, HMGB2, HMGN2, HMGN3, HNRNPD, HNRNPL, HOMER2, HOXC4, HPGD, HPS1, HPS4, HSBP1, HSPB8, ICAM3, ID3, IDH2, IFI44, IFT122, IFT38, IFT81, IGFBP1, IGFBP4, IGFBP5, IGSF11, IGSF3, ILF3, IMMT, INCENP, INF2, INPP4B, INPP5E, INTS1, INTS3, IPO13, IPO4, IPO9, IRF4, IRX6, ISM1, ISOC2, ITFG2, ITGA9, ITK, ITPKB, ITSN1, IVD, IVNS1ABP, JADE2, KANK1, KANK2, KAT2B, KCNIP3, KCNN2, KHSRP, KIF17, KIF22, KIF23, KIFC1, KIT, KLF15, KLHDC4, KRABD3, KREMEN2, KRTAP19-1, L3MBTL1, LAMA1, LAMA4, LAMB1, LARS2, LDHA, LDLRAD3, LFNG, LGALSL, LGMN, LHPP, LIG1, LIG3, LMF2, LMNB1, LNPK, LONRF1, LPCAT3, LRATD2, LRGUK, LRP8, LRRC20, LRRC3, LRRFIP2, LSAMP, LSM5, LSS, LYRM2, LYST, LZTS1, MACROD1, MAD2L1, MAGED1, MAP3K11, MAP3K6, MAP7, MAPK12, MAPK3, MAPK7, MAPKAPK3, MARCKSL1, MATK, MC1R, MCC, MCCC1, MCM2, MCM3, MCM4, MCM5, MCM7, MCOLN1, MCUR1, MELK, MELTF, MERTK, METRN, METTL9, MFAP3L, MGMT, MICAL1, MITF, MLANA, MLPH, MLST8, MMACHC, MOB3B, MOCS1, MOV10, MPP2, MPST, MRE11, MREG, MRPL15, MRPL27, MRPS26, MSH2, MSH6, MSI2, MSN, MSRB1, MSTO1, MT1X, MTFP1, MTFR1, MTHFD1, MTMR4, MTUS1, MUTYH, MYC, MYH10, MYLK, MYO10, MYO19, MYO5A, MYO9B, NACC2, NADSYN1, NAGLU, NAGPA, NARF, NARS2, NAV2, NBL1, NCALD, NCAPD3, NCAPG2, NCKAP5, NDUFA3, NDUFA7, NDUFV2, NDUFV3, NECAB3, NEDD9, NET1, NFE2L3, NFKBIZ, NHLRC3, NIN, NIPSNAP2, NIT2, NLGN1, NLK, NMRAL1, NOL3, NQO2, NRBP2, NRP2, NRROS, NSMCE1, NSMCE4A, NT5C, NTAN1, NTHL1, NUDT1, NUDT14, NUDT18, NUP93, NUSAP1, OAS2, OAS3, OCA2, ODF2L, OGDHL, OGG1, OIP5, OLFM1, OMA1, OR7A5, ORC6, OSBPL1A, OSBPL5, OSBPL9, OSTM1, PACSIN3, PAG1, PAICS, PALLD, PANX1, PAQR8, PARD6G, PARP1, PARVB, PCDH7, PCNA, PCOLCE2, PDCD5, PDCL3, PDE3A, PDGFD, PDIA5, PDK3, PDLIM7, PDSS1, PEMT, PFAS, PFKFB4, PFKL, PFKM, PGM1, PGP, PHACTR1, PHLDB2, PI15, PI4KB, PIGU, PIK3C2B, PIK3CD, PIK3R1, PIK3R2, PIMREG, PIP4P2, PIR, PKMYT1, PKNOX2, PLA2G4A, PLAAT1, PLCG1, PLCG2, PLEKHG3, PLEKHH1, PLEKHO2, PLK4, PLP1, PLS3, PLSCR1, PLXNA1, PLXNC1, PNKD, PNKP, POC1A, PODXL2, POLD1, POLR2E, POLR3G, POMGNT1, POP1, POP5, POPDC3, POU3F1, PPAN, PPDPF, PPEF1, PPFIBP2, PPM1H, PPP2R5D, PRAG1, PREP, PRKCD, PRKCH, PRKCZ, PRKD3, PRMT2, PRMT7, PROM1, PRORP, PRR5, PSEN2, PSMB10, PSMC3IP, PSMD1, PSME3, PSMG1, PSRC1, PTGFRN, PTMA, PTTG1, PUM3, PYGL, QDPR, QPRT, RAB17, RAB32, RAB38, RACGAP1, RAD51AP1, RAD51D, RAI14, RANBP1, RAP2A, RASA3, RBL1, RBPMS2, RCAN3, RDH13, RENBP, RFC3, RFTN2, RFXANK, RGL1, RGS12, RGS20, RHBDF2, RHOBTB2, RIMKLB, RIPK4, RLBP1, RNASEH2A, RNF144A, RNF144B, RNF19A, RNPEP, ROBO1, RPA3, RPL13, RPL8, RPP40, RPS6KA4, RPS6KA5, RRBP1, RRM2, RRP1, RSRC1, RTKN, RTN4, RTN4R, RTTN, RUSC1, RUVBL2, SACK1D, SACK1H, SACS, SCARB1, SCLY, SELENBP1, SEMA4F, SEMA5A, SERINC5, SESTD1, SETD6, SETDB2, SGCD, SGK3, SGO1, SGSH, SH3PXD2B, SHCBP1, SHMT1, SHTN1, SIGMAR1, SIRPA, SLAIN1, SLC11A2, SLC12A2, SLC15A4, SLC19A1, SLC24A5, SLC25A1, SLC25A10, SLC25A13, SLC25A16, SLC26A4, SLC27A3, SLC29A1, SLC2A1, SLC2A6, SLC33A2, SLC35B2, SLC35F1, SLC37A4, SLC38A6, SLC39A10, SLC39A11, SLC39A8, SLC43A3, SLC45A2, SLC47A1, SLC4A2, SLC5A6, SLC68A1, SLC71A2, SLC7A2, SLCO5A1, SLX4, SMAD6, SMARCA1, SMARCD2, SMPDL3A, SMUG1, SMYD3, SMYD4, SNAI2, SNRNP35, SNRNP70, SNRPA, SNUPN, SNX10, SNX5, SNX7, SNX8, SORBS1, SORT1, SOX10, SOX13, SOX18, SOX9, SPACA6, SPARC, SPATS1, SPC24, SPCS3, SPDL1, SPG21, SPG7, SPIDR, SPIRE2, SPR, SPRYD4, SRBD1, SRGN, SRM, SRSF2, SS18L1, ST3GAL4, ST3GAL6, ST6GAL1, ST8SIA2, STAT1, STAU2, STK25, STK32B, STK39, STMN1, STOM, STUB1, STX7, STXBP6, SUCLG1, SUCLG2, SUMF1, SUV39H1, SWAP70, SYNE2, SYNGR1, TACC3, TAF1C, TAF6L, TAP2, TARBP1, TBC1D14, TBC1D16, TBC1D4, TBC1D7, TBCD, TCF25, TDP1, TEAD4, TESK2, TFAP2A, TFB1M, TFF3, TGM2, TIMELESS, TIMP2, TIPE1, TIPIN, TLE5, TLE6, TLNRD1, TM4SF18, TMC6, TMED1, TMEM128, TMEM131L, TMEM140, TMEM141, TMEM14A, TMEM177, TMEM201, TMEM44, TMEM51, TMEM97, TMEM98, TMTC4, TNFAIP3, TNFRSF14, TNFRSF21, TNS1, TOP1MT, TOR3A, TPCN2, TPD52, TRAF3IP2, TRAP1, TRAPPC2L, TRIM32, TRIM62, TRIM63, TRIOBP, TRIP13, TRMT2A, TRPM1, TSKU, TSPAN10, TSPAN14, TSPAN3, TSPO, TTC12, TTC27, TTC31, TTF2, TTLL12, TTLL4, TTYH2, TTYH3, TUB, TUBA1C, TUBB, TUBB4B, TUBGCP6, TWF2, TXN2, TYRO3, TYW2, UAP1L1, UBAC2, UBE2C, UBXN11, UCK2, UCKL1, UHRF1, UNG, UNKL, UROD, USP13, USP48, UTP11, VARS1, VEPH1, VLDLR, VRK1, VWA8, VWF, WDFY1, WDFY2, WDR4, WDR77, WDR81, WDR90, WDR91, WEE1, WFS1, XPNPEP1, XPO1, XRCC3, XYLB, YIF1B, ZBTB25, ZFAND2B, ZFYVE16, ZGPAT, ZMYND8, ZNF226, ZNF518B, ZNF589, ZNF688, ZNF697, ZNF703

Column: supp_gad.290940.116_Supplemental_Table_2.xlsx-gene_groups-Unnamed_23
Caption: Supplemental Material
Genes (13): ABHD14B, ANG, ATP6V0E2, B3GAT1, ERGIC1, FEZ1, KIF5C, MPP1, NHERF1, PPFIBP1, SCAMP1, ST3GAL3, TPD52L1

Column: supp_gad.290940.116_Supplemental_Table_4.xls-list-GLUTAMINE_STARVATION_SIGNATURE
Caption: Supplemental Material
Genes (80): ABL2, ADM2, AKNA, AKT3, ALDH1L2, AMH, ANGPTL4, ARHGEF2, ASNS, ATF3, ATF4, ATXN2L, BEST1, BIN3, CARS1, CBS, CCN1, CDH19, CEBPG, CHAC1, CHKA, CLIC4, CREB5, CTH, CXCL8, DDIT3, DDIT4, DDR2, DLX1, DUSP4, DUSP6, EFNB2, EGR1, EIF3CL, FAM107B, GADD45A, GDF15, GPT2, GRPEL2, HERPUD1, HINT3, IFRD1, INHBE, KHDRBS3, KLF4, LHX8, LIMCH1, MID1IP1, MSC, MTHFD1L, MTHFD2, MYLK, NCOA7, NFIA, NUPR1, ODC1, OSBPL10, OSBPL6, OSGIN1, PCK2, PDE4D, PHC2, PMAIP1, PMEPA1, PPM1M, PPP1R15A, PSAT1, PSMC3IP, PSPH, PTPDC1, RCAN1, RGMB, RND3, RNF41, SCRG1, SLC1A4, SLC1A5, SLC25A24, SOWAHC, TRMT13

Column: supp_gad.290940.116_Supplemental_Table_4.xls-list-HOEK_PROLIFERATIVE
Caption: Supplemental Material
Genes (52): ACP5, ADCY2, APOE, ASAH1, BIRC7, C21orf91, CAPN3, CDH1, CDK2, CDK5R1, CEACAM1, DAPK1, DCT, FAM174B, GALNT3, GNPTAB, GPM6B, GPR143, GPRC5B, GYG2, HPS4, INPP4B, IRF4, IVNS1ABP, KAZN, MBP, MICAL1, MITF, MLANA, MYO1D, NR4A3, OCA2, PHACTR1, PIR, PLXNC1, PMEL, RAB27A, RAB38, RGS20, RHOQ, RRAGD, SEMA6A, SIRPA, SLC45A2, ST3GAL6, STX7, TNFRSF14, TRPM1, TYR, TYRP1, WDR91, ZFYVE16

Column: supp_gad.290940.116_Supplemental_Table_4.xls-list-HOEK_INVASIVE
Caption: Supplemental Material
Genes (45): ADAM12, AMOTL2, AXL, BIRC3, CCN1, CDH13, CDK14, COL13A1, CRIM1, CRISPLD2, DPYD, EFEMP1, EGFR, F2RL1, FGF2, FLNB, FOXD1, FST, FZD2, HEG1, HS3ST3A1, ITGA2, ITGA3, KCNMA1, LOXL2, MYOF, NRP1, NTM, NUAK1, OSMR, PDGFC, PODXL, S100A2, SLC22A4, SLIT2, SYNJ2, TCF4, THBS1, TLE4, TNFRSF11B, TPBG, TPM1, TRAM2, WNT5A, ZEB1

Column: supp_gad.290940.116_Supplemental_Table_4.xls-list-VERFAILLIE_PROLIFERATIVE
Caption: Supplemental Material
Genes (684): ABCB5, ABCC5, ABRACL, ACACB, ACAN, ACO2, ACP5, ACSL1, ACSL3, ADAM10, ADAM11, ADAM23, ADAMTS17, ADARB1, ADCY1, ADCY2, ADGRB1, ADGRG1, AK9, AKAP19, ALDH1A1, ALDH1A2, ALDH3B2, ALDH4A1, AMDHD2, ANKRD44, ANKRD46, ANKRD6, ANO4, AP1S2, APOC1, APOD, APOE, ARHGAP19, ARNT2, ARRB1, ARSG, ARVCF, ASAH1, ASB13, ASB4, ASPNAT, ASRGL1, ATE1, ATM, ATP10A, ATP11A, ATP1A1, ATP6V0A1, ATP6V0E2, ATP6V1C1, ATP6V1E1, ATP7B, ATRNL1, AVPI1, B3GAT1, B4GALNT3, BAAT, BACE2, BAMBI, BCAN, BCL2, BCL2L13, BEST1, BHLHE41, BICDL1, BIN3, BIRC7, BORCS5, BRSK2, C10orf90, C11orf96, C1orf198, C21orf91, CA14, CA8, CABIN1, CABLES1, CACNA1D, CACNA1H, CAPG, CAPN3, CARD14, CASKIN1, CCDC171, CCDC78, CCL18, CCNC, CD320, CDH1, CDH19, CDH3, CDK18, CDK2, CDK5R1, CEACAM1, CECR2, CELF2, CELSR2, CERS1, CERS4, CES3, CFAP61, CGN, CHCHD10, CHCHD6, CHD7, CHKA, CHL1, CHN2, CHST11, CHST6, CIART, CITED1, CLCN5, CLCN7, CLDN14, CLN3, CLUH, CNNM3, CNTN1, CNTN3, COBL, COL25A1, COL9A3, COMTD1, CPN1, CPVL, CRACD, CRTAC1, CRYAB, CRYL1, CTNNA2, CTNNB1, CTSH, CUBN, CXADR, CYGB, CYP27A1, CYTH3, DAAM1, DAPK1, DCT, DDI2, DENND1C, DGCR6, DGCR6L, DHTKD1, DHX33, DIP2C, DIPK1B, DIPK1C, DLGAP1, DLL3, DMXL2, DNAJC12, DSTYK, DTNB, DUSP15, DUSP22, EDNRB, EFR3B, EGLN3, EGR3, EIF4EBP2, EN2, ENTHD1, ENTREP1, EPHA5, EPM2A, ERBB3, ERMP1, ESRRA, EXTL1, FAM124A, FAM149A, FAM161A, FAM167B, FAM174B, FAM20A, FAM217B, FAM222A, FAM53B, FAM89A, FARP1, FARP2, FASN, FAXC, FAXDC2, FBXL16, FBXL7, FBXO7, FCRLA, FGD4, FGF13, FMN1, FN3K, FNBP1L, FNIP2, FOXO4, FRMD3, FRMD4B, FUOM, FXYD3, FZD3, GAB2, GALNT3, GAPDHS, GAS7, GDPD5, GFPT2, GGA2, GGCT, GJA3, GJB1, GK, GLB1L2, GLMP, GLUD2, GM2A, GNAL, GNG7, GNPTAB, GNPTG, GOLGA7B, GPAT4, GPM6A, GPM6B, GPNMB, GPR137B, GPR143, GPR153, GPR19, GPRC5B, GRAMD4, GREB1, GRK3, GSTM4, GSTO1, GSTT1, GYG2, GYPC, HAGHL, HES6, HEY1, HEY2, HMCN1, HMG20B, HMGCR, HPGD, HPS1, HPS4, HRK, HS1BP3, HSD17B14, HSF4, HSPA12A, HSPB8, IDI1, IGF1, IGSF11, IGSF3, IGSF8, IL12RB2, IL16, IL17D, IL6R, INPP4B, INPP5F, IRF4, IRS2, IRX6, ISG20, ISM1, ITGA7, ITGA9, ITGAX, ITIH5, ITPK1, ITPKB, IVNS1ABP, KAZN, KBTBD11, KCNAB2, KCNS1, KCP, KDR, KIAA0930, KIF1A, KIT, KLF15, KLHL22, KNDC1, KREMEN1, KREMEN2, KRTAP19-1, LAD1, LAMA1, LAMC3, LARGE1, LCP2, LDLRAD3, LDLRAD4, LEF1, LGALS3, LGI3, LINGO1, LIPA, LMBRD1, LMTK1, LONRF1, LONRF3, LPCAT1, LPL, LRGUK, LRMDA, LRP2, LRRC4, LRRC4B, LYSET, LYST, LZTS1, MAD2L1BP, MAF, MAGEB2, MAP3K1, MAP6D1, MAPK4, MAPT, MARCKSL1, MAST1, MBP, MCF2L, MCOLN1, MED15, MEGF9, MELTF, MERTK, MFAP3L, MFGE8, MFSD12, MGAT4A, MICAL1, MID2, MIMS2, MINDY2, MINPP1, MITF, MLANA, MLIP, MMP8, MMS19, MOAP1, MOB1B, MOB3B, MPC1, MPPED2, MPZ, MREG, MSI1, MSI2, MT-CO1, MXI1, MYC, MYH10, MYH14, MYLIP, MYO10, MYO16, MYO1D, MYO5A, MYOM2, NAGA, NALF2, NANOS1, NAT16, NDN, NDUFAF4, NECAB3, NEDD9, NHLRC3, NHSL1, NIPSNAP2, NKAIN1, NKAIN4, NKX2-5, NMRK2, NPAS1, NPM3, NR4A1, NR4A3, NRG3, NSG1, NUP210, NXN, OAT, OCA2, OGDHL, OLFM2, OPLAH, OSBPL1A, OSTM1, PACSIN2, PAEP, PAG1, PARD6G, PAX3, PCMT1, PCSK9, PDE3B, PDGFD, PDK4, PDZRN3, PEBP1, PELI2, PFKFB2, PGBD5, PHACTR1, PIK3AP1, PIK3C2B, PIP4K2A, PIP5K1B, PIR, PKLR, PKNOX2, PLA1A, PLA2G6, PLCL1, PLD1, PLEKHB1, PLEKHG1, PLEKHG3, PLEKHH1, PLP1, PLXNC1, PMEL, PMP2, PNLIPRP3, PNMA8A, PODXL2, POLR3G, POPDC3, POU3F1, POU3F2, POU3F3, PPA1, PPARGC1A, PPARGC1B, PPFIBP2, PPM1H, PPP1R14C, PPP1R3D, PPP2R5A, PRDM7, PRKCB, PRKCH, PRKCZ, PRKD3, PRMT7, PRODH, PROS1, PRR5, PRSS33, PRUNE2, PRXL2A, PSAP, PSEN2, PTCD3, PTEN, PTPRZ1, QDPR, QPCT, R3HCC1L, RAB11FIP4, RAB17, RAB27A, RAB32, RAB33A, RAB38, RAB3A, RAB3C, RAB6B, RAP1GAP, RASEF, RASGEF1A, RASIP1, RASSF2, RASSF3, REEP6, RENBP, RETREG1, RFLNB, RGS1, RGS10, RGS20, RHBDD3, RHOQ, RHPN1, RIMS4, RLBP1, RNF125, RNF144B, ROBO2, ROPN1, ROPN1B, RPLP1, RPS12, RPS6KA2, RRAGD, RSAD1, RTN4R, RXRG, S100B, SAMD5, SASH1, SBK1, SCAMP5, SCARB1, SCD, SCIN, SCML4, SCUBE2, SDC3, SDCBP, SEC11C, SEMA6A, SEMA6D, SERINC5, SESN3, SETDB2, SFTPC, SFXN4, SGCA, SGCD, SGK1, SGSM3, SH3TC1, SHC2, SHC4, SHE, SHTN1, SIRPA, SLAIN1, SLC12A7, SLC16A10, SLC16A6, SLC17A9, SLC18B1, SLC19A2, SLC1A4, SLC22A23, SLC23A2, SLC24A4, SLC24A5, SLC25A16, SLC25A23, SLC27A3, SLC2A11, SLC35F1, SLC38A8, SLC39A11, SLC45A2, SLC5A4, SLC6A8, SLC7A4, SLC7A8, SMPD2, SMPDL3A, SNX30, SORBS1, SORCS1, SORL1, SORT1, SOX10, SOX13, SOX5, SOX6, SOX8, SPTBN2, SREBF2, SS18L1, SSH2, ST3GAL4, ST3GAL5, ST3GAL6, ST6GAL1, ST6GALNAC1, ST6GALNAC2, ST8SIA6, STAT5A, STOX2, STX3, STX7, STXBP1, STXBP6, SYT3, TAB3, TAFA5, TAMALIN, TANC1, TANGO2, TBC1D14, TBC1D16, TBC1D7, TC2N, TCFL5, TCTN3, TDRD3, TEKTIP1, TENM1, TESK2, TEX15, TFAP2A, TFCP2L1, THEM6, THNSL1, TINCR, TKTL1, TLE1, TMC6, TMCC2, TMEM170B, TMEM229B, TMEM255A, TMEM33, TMEM64, TMEM98, TMPRSS13, TMPRSS5, TMTC2, TNFRSF14, TNFRSF19, TOM1, TP53, TPCN2, TPD52, TPPP, TRAF4, TRAK2, TRAPPC6A, TRIB1, TRIB2, TRIM2, TRIM51, TRIM63, TRPM1, TRPM8, TRUB1, TSPAN10, TSPAN3, TSPAN33, TSPAN7, TTC39A, TTL, TTLL1, TTYH2, TUBB4A, TULP4, TXN2, TYR, TYRO3, TYRP1, TYSND1, UBL3, USP54, USP6NL, VAT1, VGF, WDFY1, WDR11, WDR91, WHRN, WIPF3, WIPI1, WNK2, ZBTB10, ZDHHC11B, ZFYVE16, ZFYVE27, ZNF138, ZNF536, ZNF704, ZNF706, ZNF74

Column: supp_gad.290940.116_Supplemental_Table_4.xls-list-VERFAILLIE_INVASIVE
Caption: Supplemental Material
Genes (611): A4GALT, ABCC3, ABCC9, ABI3BP, ACE, ADAM19, ADAM8, ADAMTS12, ADAMTS4, ADAMTS6, ADAMTSL1, ADGRG7, ADGRL2, ADGRL4, AJUBA, AKR1C3, ALPK2, AMIGO2, AMPD3, AMZ1, ANGPTL4, ANKRD13A, ANOS1, ANPEP, ANTXR2, ANXA10, AOX1, APBB1IP, APOL3, AQP1, AR, ARHGAP22, ARHGAP23, ARHGDIB, ARL4C, ARL4D, ARTN, ASPH, ATG7, ATP2B1, ATP8B1, AXL, B3GNT9, BASP1, BCAR3, BCAT1, BCL3, BDKRB2, BDNF, BIRC3, BLK, BMAL2, BNC1, C12orf75, C1R, C3, C6orf141, CA12, CA9, CACNA1C, CAMK1D, CAV1, CCBE1, CCDC68, CCDC80, CCL2, CCL5, CCN1, CCN4, CD151, CD163L1, CD248, CD274, CD96, CDA, CDC42EP2, CDH12, CDH13, CDH6, CDK15, CDKN2A, CFB, CFH, CFI, CHMP4C, CHRDL1, CITED2, CLDN11, CLEC2B, CLIC2, CLMP, CLU, CMKLR2, CNN2, COL12A1, COL13A1, COL1A1, COL1A2, COL3A1, COL4A6, COL5A1, COL5A2, COL6A1, COL6A2, COL6A3, COL8A1, COLEC12, COXFA4L2, CPA3, CPA4, CPE, CPED1, CREB3L1, CRIM1, CRISPLD2, CSF1, CSF1R, CSNK2B, CTTNBP2NL, CXCL1, CXCL2, CXCL3, CXCL8, CYLD, CYP1B1, CYP27C1, DCBLD1, DCN, DDAH1, DDX3Y, DENND2A, DGKA, DKK1, DKK3, DNAH2, DNMBP, DOCK2, DOCK3, DOCK5, DPEP3, DPF1, DPF3, DPYD, DRAP1, DSE, E2F7, ECE1, ECSCR, EDIL3, EDN1, EFEMP1, EFEMP2, EFHD2, EFNB2, EGFR, EHBP1L1, EIF1AY, ELFN1, ELK3, ELL2, EMILIN1, ENG, EPAS1, EPHA2, EPHB2, EPS8L2, ERAP2, EREG, ERRFI1, ESM1, EXT1, F2RL1, F2RL2, FAM167A, FAM180A, FAM20C, FAM241A, FAM43B, FBLN2, FBN1, FBN2, FCF1, FERMT3, FEZ2, FGF1, FGF2, FGF5, FIBCD1, FJX1, FLNB, FLNC, FMOD, FOSL1, FOXC2, FOXE1, FOXF1, FOXG1, FOXR2, FPR1, FPR3, FRMPD4, FSTL3, FTSJ3, FUT8, FZD2, G0S2, GABRA2, GABRE, GABRQ, GALNT10, GALNT13, GALNT5, GALNT6, GAS6, GBP1, GBP4, GCNT1, GDF5, GLIPR1, GLIS3, GNAI2, GPR176, GPR39, GPR68, GRAMD1B, GREM1, GSTM1, GUCY1B1, HACD4, HAS3, HBEGF, HDGF, HECW2, HEG1, HERC6, HHIPL2, HIC1, HMGA1, HRH1, HS3ST3A1, HSPA5, HSPB6, HSPB7, HTR1F, HTR7, HYI, ID1, IDO1, IFI27, IFI44, IFI44L, IFI6, IFIT1, IFITM1, IGFBP3, IGFBP6, IGFN1, IKZF2, IL11, IL18R1, IL1A, IL1B, IL20RB, IL32, IL33R, IL4I1, IL6, IL6ST, IL7R, ING2, INHBA, INHBE, INSYN2B, IRAK2, IRF1, IRS1, ISG15, ITGA11, ITGA2, ITGA5, ITGB1, ITGB4, ITGBL1, JCAD, JPH2, JUN, KANK2, KCNMA1, KCNT2, KCTD1, KDM5D, KIRREL3, KLF10, KLF7, KLHL4, KRT18, KRT8, KRT80, KRT81, LAMA3, LAMB2, LAMB3, LAMC1, LAMC2, LAPTM5, LASP1, LAYN, LDB2, LMO7, LOX, LOXL1, LOXL2, LOXL4, LPAR1, LRATD1, LRRC15, LRRC17, LTBP1, LTBP2, LY6K, LYPD6B, MAGEA10, MAGEA11, MAGEA4, MAGEC2, MAP3K14, MAP3K20, MAP4K4, MCFD2, MEAK7, MECOM, MEOX2, MGST1, MKX, MMP19, MMP2, MPP4, MPP7, MT1A, MT1E, MT2A, MUC13, MX1, MX2, MXRA5, MYCT1, MYH9, MYL6, MYL9, MYLK, MYPN, NALF1, NCEH1, NECTIN2, NET1, NETO1, NEXN, NFE2L3, NFKBIA, NGEF, NHS, NIBAN2, NID2, NLRP3, NME7, NMI, NMNAT2, NNMT, NOTCH2, NPTX1, NR2F1, NR2F2, NR3C1, NRG1, NRP1, NTN4, NTNG1, NTSR1, NUAK2, NXT2, OAS2, OASL, ODAD2, ODF2, OSMR, OXSR1, OXTR, PAPPA, PAPPA2, PARM1, PARP3, PBX1, PCDH10, PCDHB3, PCDHGA11, PCDHGA7, PCDHGB4, PCOLCE, PDCD1LG2, PDE1C, PDGFB, PDGFC, PDGFRB, PDLIM5, PDLIM7, PDZD2, PEX5L, PINK1, PIP5KL1, PITX1, PKP2, PLAAT4, PLAGL1, PLAU, PLAUR, PLCB3, PLIN3, PLK2, PLOD2, PMAIP1, PML, PNPLA2, PODXL, POSTN, POU2F2, PPARG, PPP1R13L, PPP4R1, PPP4R3C, PRDM1, PRDM8, PRTFDC1, PSG5, PSME1, PTGFR, PTPRN, PTX3, PVR, PXDN, QSOX1, RAB23, RAB27B, RAB3B, RAPH1, RARRES1, RASA1, RASA3, RASGRF2, RBCK1, RELB, RELN, RFLNA, RGS4, RIGI, RIN1, RIPOR3, RND3, RPS4Y1, RRAD, RRAS, RRAS2, RSAD2, RTN1, RTN4, RUNX2, RYR2, S100A16, S100A4, S1PR1, S1PR3, SAMD12, SAMD9, SAMD9L, SCARA3, SCG2, SCG5, SCN2A, SCN9A, SDC4, SEC24D, SECTM1, SEMA4B, SERPINB2, SERPINB7, SERPINE1, SH2D4A, SH3RF1, SH3RF2, SHC3, SHISA5, SIAH2, SIPA1L3, SKIL, SLC10A3, SLC14A1, SLC15A3, SLC16A1, SLC16A2, SLC16A9, SLC38A2, SLFN11, SLIT2, SMAD3, SMOC1, SMURF2, SNED1, SOCS5, SOD3, SOX9, SP100, SPACA6, SPANXC, SPANXD, SPATA18, SPATS2L, SPDL1, SPEG, SPIN1, SPOCD1, SPOCK1, SPRED3, SRF, SRGN, SRPX2, SSC5D, SSTR1, ST6GALNAC4, ST8SIA5, STAC, STC1, STC2, STEAP2, STK33, STX1A, SULF1, SUSD1, SYBU, SYDE1, SYT1, TAGLN, TAP1, TBX3, TCEAL3, TCF4, TCP11L2, TDRD9, TENM2, TFE3, TFPI, TFPI2, TGFB2, TGFBR2, TGM2, THBD, THBS1, THSD4, TIFA, TLE4, TMEM119, TMEM158, TMEM200A, TMEM200B, TMSB10, TNFAIP2, TNFRSF10A, TNFRSF11B, TNFRSF9, TNFSF18, TNIP1, TOR1B, TOR4A, TOX2, TPM1, TPM2, TPM4, TRABD2A, TRAM2, TRHDE, TRIM21, TRIM22, TRIM58, TRIM59, TRIML2, TRPC4, TSLP, TSPYL5, UAP1, UBE2E3, UCHL1, USP9Y, UTY, VASN, VASP, VCAM1, VCAN, VEGFA, VEGFC, VGLL3, VIPR1, VIT, WNT5A, WNT5B, WNT7B, XAF1, ZC3H12A, ZFY, ZNF185, ZNF385D, ZNF415, ZNF804A, ZNF865
